Gene lists read by software from the paper's tables and supplementary files (Rummagene). Names were converted to human gene symbols, whatever the organism studied; row order is not kept.

Genes (189): ACIN1, AFF1, AFF4, AKAP17A, AP3B1, ARGLU1, ARL6IP4, ATN1, BAHD1, BCLAF1, BRWD1, BTBD10, CACNA1E, CACTIN, CASKIN2, CBX2, CCAR1, CCDC61, CCNL1, CCNL2, CDK11A, CDK11B, CDK12, CDK13, CENPV, CHD6, CHD9, CHERP, CIRSR, CLASRP, CLK2, CLK3, CPSF6, CRACD, CSNK2A2IP, CUL4B, CWC22, CWC25, DAB2IP, DACT3, DDX23, DDX46, DDX50, DEDD2, DHX38, DHX8, DIDO1, DMP1, DNMT1, DROSHA, DYNC2I1, EIF4B, EPB41L4A, FAM133A, FAM199X, FAM47A, FIP1L1, FLG, FXR2, GARIN4, GLYR1, GPATCH8, GTF2F1, H1-7, IFT54, KIAA1549L, KIAA1671, KRCC1, LBR, LENG8, LOC102724594, LRRC59, LUC7L, LUC7L2, LUC7L3, MAGEB4, MAGI1, MAGI3, MARVELD3, MAST3, MLLT1, MLLT3, MOBP, MYCBP2, NAP1L3, NCBP3, NEFH, NELFE, NEUROG1, NHSL1, NKAP, NKTR, NRG2, NSMCE4A, NSRP1, PCF11, PDZD7, PHF3, PHRF1, PNISR, PNN, PPARGC1A, PPHLN1, PPIG, PPIL4, PPRC1, PRM1, PRP4K, PRPF38A, PRPF38B, PRPF40A, PRR36, RBBP6, RBM15, RBM15B, RBM23, RBM25, RBM26, RBM27, RBM39, RBMX2, RERE, RIMS2, RLIM, RNPS1, ROBO3, RSRC1, RSRC2, RSRP1, SCAF1, SCAF11, SCAF4, SCAF8, SETD2, SFSWAP, SNIP1, SNRNP27, SNRNP70, SON, SPATA18, SPATA31H1, SPEN, SREK1, SRRM1, SRRM2, SRRM3, SRRM4, SRRM5, SRSF1, SRSF10, SRSF11, SRSF12, SRSF2, SRSF3, SRSF4, SRSF5, SRSF6, SRSF7, SRSF8, SSRP1, THOC2, THRAP3, TJP2, TNP2, TNRC18, TOPORS, TRA2A, TRA2B, TRIOBP, TRIP12, TTC14, TTC16, TTN, U2AF1, U2AF2, U2SURP, UBXN1, USP31, USP8, YTHDC1, ZBTB4, ZC3H13, ZC3H18, ZCCHC10, ZCCHC17, ZNF608, ZNF638, ZRANB2, ZRSR2
Column: mmc1.xlsx-S6_SRSF2_BLAST-Supplemental_Table_S6_Protein_BLAST_to_identify_proteins_homologous_to_SRSF2_RS_domain
Caption: Tables S1–S9

Paper: PMC8569591
